Gene lists read by software from the paper's tables and supplementary files (Rummagene). Names were converted to human gene symbols, whatever the organism studied; row order is not kept.

Genes (24): C1QA, C1QB, CCR2, CD14, CD163, CD163L1, CD209, CD300E, CD68, FCAR, FCGR1A, FPR1, MAFB, MERTK, MMP12, MMP14, MRC1, S100A9, SLC11A1, SLCO2B1, STAB1, TIMD4, TREM1, VCAN
Column: cells-09-00813.nxml--Protein
Caption: and cDCs and potentially drive T cell intestinal inflammation in IBD (Figure 4 and **Table 1**)  Gene and protein expression on intestinal monocytes, inflammatory monocyte-like and macrophages (function as referenced at https://www.ncbi.nlm.nih.gov/gene)CD14CD64SIRPalpha/CD172aCD11cCD11bCCR2TREM1C5AR1/CD88CD89FPR1S100A9CD300ESLC11A1VCANCD68CD163CD163L1MERTKCD209CD206MAFBSTAB1SLCO2B1C1QAC1QBC1QcMMP12MMP14TIM4

Paper: PMC7226791
